Paper: PMC12711577
Gene lists read by software from the paper's tables and supplementary files (Rummagene). Names were converted to human gene symbols, whatever the organism studied; row order is not kept.

Column: 41477_2025_2148_MOESM3_ESM.xlsx-table_S4_NGS_libraries-generation
Genes (6): F2, GPANK1, BAG6, SLC25A5, CD4, F3
